Paper: PMC8685506
Gene lists read by software from the paper's tables and supplementary files (Rummagene). Names were converted to human gene symbols, whatever the organism studied; row order is not kept.

Column: Table2.XLSX-1_All_detected_genes-Unnamed_3
Caption: Click here for additional data file
Genes (95): AAMP, ACOX1, AIDA, ANXA11, ANXA4, ANXA6, AP3B1, APH1A, APOBEC3C, ARL14, ARMH1, AZIN1, B3GLCT, BBLN, BEGAIN, C1QL3, CBL, CDC37L1, CERT1, CPM, CPNE3, CRELD2, CRK, DLG3, DUSP6, EAF1, EAF2, ERICH2, FAM162A, FAM81A, FGF12, FRMD8, FTL, GCNA, GLOD4, GRB2, IRS1, ITGB1, ITGB1BP2, JAG1, JMJD6, KBTBD7, KCNAB2, KRTAP5-2, KRTAP5-8, LURAP1L, MAGEA10, MATN3, MDP1, MED4, MIS18A, MOB1B, MT1H, MT1M, MT2A, NAF1, NAP1L3, NCKIPSD, NFKBIB, NR1D1, NTF4, PA2G4, PLEK, POLR1D, POLR2H, PRMT2, PSMA3, PSTPIP1, PTGER3, RBPJ, RGMB, RILPL1, RPL10A, SAT1, SHQ1, SLC7A6OS, SNRPF, SNX9, SOHLH2, SPANXN2, SSBP1, STAT1, SUMF1, TAS2R13, TCOF1, TCP11L1, UBE2H, UGDH, USP7, VCF2, WASHC3, WDR5, YEATS4, ZCCHC10, ZRANB2

Column: Table1.XLSX-2Differentially_expressed_genes-Sheet_2_Differentially_expressed_genes_between_PvSRA-treated_HSF_group_and_normal_HSF_group_were_presented
Caption: Click here for additional data file
Genes (598): A2M, ABCA1, ABCA6, ABHD4, ABI3BP, ABLIM2, ACTA2, ACTN4, ADAMTS1, ADAMTS6, ADAMTSL4, ADAR, ADGRA2, ADGRB2, ADGRF5, ADGRG6, ADM, AEBP1, AFAP1, AFF1, AGRN, AGT, AHCY, ALAD, AMZ1, ANGPTL4, ANLN, APLN, APOL1, ARHGAP29, ARL4C, ARL6IP1, ARMC9, ASF1B, ASPM, ATP10A, ATP5PD, AURKA, B2M, BCAM, BCL7A, BIRC3, BIRC5, BMPER, BNC1, BOLA2B, BST2, BTBD3, BTN3A1, BTN3A2, BTN3A3, BUB1, BUB1B, C1S, C1orf198, C3, CA12, CADM1, CADPS2, CALCOCO1, CALD1, CAPN1, CAV1, CCBE1, CCL11, CCL20, CCL5, CCN2, CCN4, CCNA2, CCNB1, CCNB2, CCRL2, CD151, CD226, CD44, CDC20, CDC45, CDCA5, CDCA8, CDCP1, CDK1, CDK18, CDKN1A, CEMIP, CENPE, CENPF, CENPU, CEP290, CEP55, CFH, CHAC1, CHI3L1, CHPF, CHST2, CILK1, CIT, CKAP2, CKAP2L, CLDN1, CLIC5, CLSTN2, CMTM4, CNN1, COL11A1, COL15A1, COL18A1, COL3A1, COL4A6, COL5A2, COL8A1, COMP, CORIN, CPA3, CRISPLD2, CRLF1, CRYAB, CSRP2, CTSC, CTSS, CXCL5, CXCL6, CYB5R3, DACT1, DCLK2, DCTN1, DDR1, DDX60, DEPDC1, DEPP1, DEPTOR, DHRS3, DIRAS1, DKK1, DLGAP5, DMPK, DPYSL3, DRAM1, DSTN, DTX3L, DYSF, EDNRA, EEF1A1, EEF1B2, EEF1D, EEF2, EFHD1, EIF2AK2, EIF3CL, EIF3F, EIF3L, EIF4B, ELN, EMC1, EPSTI1, ERAP1, ERAP2, ERO1A, ERP27, ESF1, EVC, F2R, F3, FABP3, FAM43A, FAM89A, FANCI, FBLN2, FBLN5, FBXO32, FGD4, FGF7, FGFR4, FHL1, FMO2, FMO3, G0S2, GALNT16, GBP1, GGH, GGT5, GLIPR1, GNB4, GNG11, GPC4, GPX3, GRAMD2B, GRIK2, GTSE1, H2AC6, H2BC12, HABP4, HAPLN3, HAS3, HBEGF, HDAC5, HELZ2, HERC6, HIP1, HLA-A, HLA-B, HLA-C, HLA-F, HMCN1, HMMR, HMOX1, HS6ST1, HSD11B1, HSP90B1, HSPB6, HSPB7, HSPB8, HTRA1, ICMT, ID3, ID4, IFFO2, IFI16, IFI27, IFI35, IFI44, IFI44L, IFI6, IFIH1, IFIT1, IFIT2, IFIT3, IFIT5, IFITM1, IFITM3, IGFBP3, IGFBP5, IGFBP6, IKBIP, IL32, IL33R, IL34, IL7R, INMT, INPP4B, INSYN2B, IQGAP3, IRAG1, IRF7, IRS1, ISG15, ISLR, ITGA11, ITGA2, ITGA4, ITGA5, ITGA8, ITGAE, ITGAV, ITGB5, ITGB8, ITGBL1, ITIH3, KAZALD1, KCND3, KCNK6, KCTD20, KIF11, KIF14, KIF18B, KIF1C, KIF20A, KIF20B, KIF23, KIF26B, KIF2C, KIF4A, KIFC1, KIRREL3, KLF9, KLHL24, KLHL38, KNL1, KPNA2, KRT18, KRT8, LAMA1, LAMB3, LASP1, LBH, LDB3, LEP, LGALS3BP, LGALS9, LGMN, LIMA1, LMCD1, LMNB1, LMO7, LMOD1, LOX, LOXL3, LPCAT1, LRRC17, LRRC32, LTBP2, LY6E, MAF, MAMDC2, MAN1C1, MAOA, MAP1LC3A, MAP2, MCCC1, MDGA1, MEGF6, MELK, MGP, MGST1, MIMS2, MKI67, MME, MMP1, MMP14, MOCS1, MOXD1, MPRIP, MSC, MX1, MX2, MYBL1, MYBL2, MYH3, MYL9, MYLK, MYO1B, MYO1C, MYO1D, MYOZ2, MYPN, NACA, NACC2, NALCN, NAMPT, NCAPG, NDC80, NFIB, NIBAN1, NOP53, NOTCH3, NPC2, NPW, NR1D1, NR2F1, NRCAM, NRK, NRP2, NSD2, NSMF, NUAK1, NUCB2, NUPR1, OAS1, OAS2, OAS3, OASL, OBSL1, OGFRL1, OLFML2A, OLFML2B, OPN3, OXTR, P4HA1, P4HB, PABPC4, PAG1, PAICS, PALM, PARP10, PARP12, PARP14, PARP9, PBK, PCSK7, PDCD1LG2, PDE4D, PDE7B, PDGFC, PDIA3, PDIA4, PDLIM3, PEG10, PFKFB4, PHACTR2, PHF11, PKD2, PLAT, PLCD3, PLK1, PLK2, PLOD2, PLPP3, PLSCR1, PODN, PODNL1, PPP1R14A, PPP1R3C, PREB, PROS1, PRR11, PSMA4, PSME1, PSME2, PTPRF, PTX3, QSOX1, RAB31, RAB8B, RABAC1, RACGAP1, RACK1, RAMP1, RASL11A, RASL11B, RBM3, RBMX, RCAN2, REC8, REEP2, RFTN1, RGMB, RHBDF2, RHOBTB3, RIGI, RIPOR2, RND3, RNF141, RNF41, RPL10, RPL10A, RPL11, RPL12, RPL13, RPL13A, RPL14, RPL15, RPL18, RPL21, RPL22, RPL23, RPL23A, RPL24, RPL27, RPL27A, RPL3, RPL32, RPL34, RPL37A, RPL4, RPL5, RPL6, RPL7, RPL7A, RPL9, RPLP0, RPLP2, RPS12, RPS13, RPS14, RPS16, RPS18, RPS2, RPS20, RPS24, RPS25, RPS27A, RPS28, RPS3A, RPS4X, RPS5, RPS6, RPS8, RPS9, RPSA, RPSA2, RRM2, SACK1D, SAMD9, SAMD9L, SAMHD1, SAPCD2, SAT1, SCD, SCRG1, SDC2, SEC61G, SEMA3C, SEMA5A, SEMA7A, SERINC2, SERPINA9, SERPINB2, SERPINB7, SGK1, SGO2, SH3PXD2A, SHCBP1, SLC15A3, SLC20A2, SLC25A3, SLC25A6, SLC40A1, SLC43A2, SLC4A3, SLC6A6, SLCO2A1, SLIT2, SMC2, SMC4, SMG9, SNF8, SNX18, SOD3, SORBS2, SORT1, SPAG5, SPATS2L, SPCS3, SSTR1, ST6GAL1, STAT1, STC1, STMN1, STMN3, STS, STXBP6, SULF1, SVEP1, SYNPO2, SYT1, TACC3, TAGLN, TAP1, TAP2, TAPBP, TBC1D1, TCF21, TFPI, TFPI2, TGM2, THBS1, THBS2, TIMP1, TIMP2, TIMP3, TINAGL1, TK1, TLCD2, TLR3, TM4SF1, TMEM119, TMEM132A, TMEM158, TMEM200A, TNC, TNFRSF10D, TNFRSF1B, TNFRSF21, TNFSF13B, TNFSF15, TNFSF18, TNFSF4, TNXB, TOP2A, TP53INP2, TPCN1, TPD52L1, TPT1, TPX2, TRAK2, TRAPPC6A, TRHDE, TRIM14, TRIM67, TSC22D1, TSC22D3, TSPAN5, TTK, UBA52, UBA6, UBE2C, UBE2L6, UNC13A, USP18, VEPH1, VOPP1, VPS51, WDR62, XAF1, XIRP1, ZFAND5, ZNF395, ZNFX1

Column: Table1.XLSX-2Differentially_expressed_genes-Unnamed_1
Caption: Click here for additional data file
Genes (597): A2M, ABCA1, ABCA6, ABHD4, ABI3BP, ABLIM2, ACTA2, ACTN4, ADAMTS1, ADAMTS6, ADAMTSL4, ADAR, ADGRA2, ADGRB2, ADGRF5, ADGRG6, ADM, AEBP1, AFAP1, AFF1, AGRN, AGT, AHCY, ALAD, AMZ1, ANGPTL4, ANLN, APLN, APOL1, ARHGAP29, ARL4C, ARL6IP1, ARMC9, ASF1B, ASPM, ATP10A, ATP5PD, AURKA, B2M, BCAM, BCL7A, BIRC3, BIRC5, BMPER, BNC1, BOLA2B, BST2, BTBD3, BTN3A1, BTN3A2, BTN3A3, BUB1, BUB1B, C1S, C1orf198, C3, CA12, CADM1, CADPS2, CALCOCO1, CALD1, CAPN1, CAV1, CCBE1, CCL11, CCL20, CCL5, CCN2, CCN4, CCNA2, CCNB1, CCNB2, CCRL2, CD151, CD226, CD44, CDC20, CDC45, CDCA5, CDCA8, CDCP1, CDK1, CDK18, CDKN1A, CEMIP, CENPE, CENPF, CENPU, CEP290, CEP55, CFH, CHAC1, CHI3L1, CHPF, CHST2, CILK1, CIT, CKAP2, CKAP2L, CLDN1, CLIC5, CLSTN2, CMTM4, CNN1, COL11A1, COL15A1, COL18A1, COL3A1, COL4A6, COL5A2, COL8A1, COMP, CORIN, CPA3, CRISPLD2, CRLF1, CRYAB, CSRP2, CTSC, CTSS, CXCL5, CXCL6, CYB5R3, DACT1, DCLK2, DCTN1, DDR1, DDX60, DEPDC1, DEPP1, DEPTOR, DHRS3, DIRAS1, DKK1, DLGAP5, DMPK, DPYSL3, DRAM1, DSTN, DTX3L, DYSF, EDNRA, EEF1A1, EEF1B2, EEF1D, EEF2, EFHD1, EIF2AK2, EIF3CL, EIF3F, EIF3L, EIF4B, ELN, EMC1, EPSTI1, ERAP1, ERAP2, ERO1A, ERP27, ESF1, EVC, F2R, F3, FABP3, FAM43A, FAM89A, FANCI, FBLN2, FBLN5, FBXO32, FGD4, FGF7, FGFR4, FHL1, FMO2, FMO3, G0S2, GALNT16, GBP1, GGH, GGT5, GLIPR1, GNB4, GNG11, GPC4, GPX3, GRAMD2B, GRIK2, GTSE1, H2AC6, H2BC12, HABP4, HAPLN3, HAS3, HBEGF, HDAC5, HELZ2, HERC6, HIP1, HLA-A, HLA-B, HLA-C, HLA-F, HMCN1, HMMR, HMOX1, HS6ST1, HSD11B1, HSP90B1, HSPB6, HSPB7, HSPB8, HTRA1, ICMT, ID3, ID4, IFFO2, IFI16, IFI27, IFI35, IFI44, IFI44L, IFI6, IFIH1, IFIT1, IFIT2, IFIT3, IFIT5, IFITM1, IFITM3, IGFBP3, IGFBP5, IGFBP6, IKBIP, IL32, IL33R, IL34, IL7R, INMT, INPP4B, INSYN2B, IQGAP3, IRAG1, IRF7, IRS1, ISG15, ISLR, ITGA11, ITGA2, ITGA4, ITGA5, ITGA8, ITGAE, ITGAV, ITGB5, ITGB8, ITGBL1, ITIH3, KAZALD1, KCND3, KCNK6, KCTD20, KIF11, KIF14, KIF18B, KIF1C, KIF20A, KIF20B, KIF23, KIF26B, KIF2C, KIF4A, KIFC1, KIRREL3, KLF9, KLHL24, KLHL38, KNL1, KPNA2, KRT18, KRT8, LAMA1, LAMB3, LASP1, LBH, LDB3, LEP, LGALS3BP, LGALS9, LGMN, LIMA1, LMCD1, LMNB1, LMO7, LMOD1, LOX, LOXL3, LPCAT1, LRRC17, LRRC32, LTBP2, LY6E, MAF, MAMDC2, MAN1C1, MAOA, MAP1LC3A, MAP2, MCCC1, MDGA1, MEGF6, MELK, MGP, MGST1, MIMS2, MKI67, MME, MMP1, MMP14, MOCS1, MOXD1, MPRIP, MSC, MX1, MX2, MYBL1, MYBL2, MYH3, MYL9, MYLK, MYO1B, MYO1C, MYO1D, MYOZ2, MYPN, NACA, NACC2, NALCN, NAMPT, NCAPG, NDC80, NFIB, NIBAN1, NOP53, NOTCH3, NPC2, NPW, NR1D1, NR2F1, NRCAM, NRK, NRP2, NSD2, NSMF, NUAK1, NUCB2, NUPR1, OAS1, OAS2, OAS3, OASL, OBSL1, OGFRL1, OLFML2A, OLFML2B, OPN3, OXTR, P4HA1, P4HB, PABPC4, PAG1, PAICS, PALM, PARP10, PARP12, PARP14, PARP9, PBK, PCSK7, PDCD1LG2, PDE4D, PDE7B, PDGFC, PDIA3, PDIA4, PDLIM3, PEG10, PFKFB4, PHACTR2, PHF11, PKD2, PLAT, PLCD3, PLK1, PLK2, PLOD2, PLPP3, PLSCR1, PODN, PODNL1, PPP1R14A, PPP1R3C, PREB, PROS1, PRR11, PSMA4, PSME1, PSME2, PTPRF, PTX3, QSOX1, RAB31, RAB8B, RABAC1, RACGAP1, RACK1, RAMP1, RASL11A, RASL11B, RBM3, RBMX, RCAN2, REC8, REEP2, RFTN1, RGMB, RHBDF2, RHOBTB3, RIGI, RIPOR2, RND3, RNF141, RNF41, RPL10, RPL10A, RPL11, RPL12, RPL13, RPL13A, RPL14, RPL15, RPL18, RPL21, RPL22, RPL23, RPL23A, RPL24, RPL27, RPL27A, RPL3, RPL32, RPL34, RPL37A, RPL4, RPL5, RPL6, RPL7, RPL7A, RPL9, RPLP0, RPLP2, RPS12, RPS13, RPS14, RPS16, RPS18, RPS2, RPS20, RPS24, RPS25, RPS27A, RPS28, RPS3A, RPS4X, RPS5, RPS6, RPS8, RPS9, RPSA, RRM2, SACK1D, SAMD9, SAMD9L, SAMHD1, SAPCD2, SAT1, SCD, SCRG1, SDC2, SEC61G, SEMA3C, SEMA5A, SEMA7A, SERINC2, SERPINA9, SERPINB2, SERPINB7, SGK1, SGO2, SH3PXD2A, SHCBP1, SLC15A3, SLC20A2, SLC25A3, SLC25A6, SLC40A1, SLC43A2, SLC4A3, SLC6A6, SLCO2A1, SLIT2, SMC2, SMC4, SMG9, SNF8, SNX18, SOD3, SORBS2, SORT1, SPAG5, SPATS2L, SPCS3, SSTR1, ST6GAL1, STAT1, STC1, STMN1, STMN3, STS, STXBP6, SULF1, SVEP1, SYNPO2, SYT1, TACC3, TAGLN, TAP1, TAP2, TAPBP, TBC1D1, TCF21, TFPI, TFPI2, TGM2, THBS1, THBS2, TIMP1, TIMP2, TIMP3, TINAGL1, TK1, TLCD2, TLR3, TM4SF1, TMEM119, TMEM132A, TMEM158, TMEM200A, TNC, TNFRSF10D, TNFRSF1B, TNFRSF21, TNFSF13B, TNFSF15, TNFSF18, TNFSF4, TNXB, TOP2A, TP53INP2, TPCN1, TPD52L1, TPT1, TPX2, TRAK2, TRAPPC6A, TRHDE, TRIM14, TRIM67, TSC22D1, TSC22D3, TSPAN5, TTK, UBA52, UBA6, UBE2C, UBE2L6, UNC13A, USP18, VEPH1, VOPP1, VPS51, WDR62, XAF1, XIRP1, ZFAND5, ZNF395, ZNFX1
